Paper: PMC11691634
Source: Rummagene, which extracts columns of genes from supplementary tables. Genes are given as human symbols even where the study used another organism, and not in the table's order.

Column: sciadv.ado6894_sm.pdf-0-Gene; sciadv.ado6894_sm.pdf-0-Ensembl
Genes (43): CACNG7, TTC9B, SYN2, CREG2, FGF3, SULT4A1, AMER2, HPCA, GRM4, GABRA5, CAMKV, PLP1, TLX3, GRIN1, POU3F2, NCAN, HAPLN2, GAP43, BARHL1, GRM3, AVP, TMEM235, MBP, PMP2, GABRA1, KCNJ9, SNAP25, HCRT, MOBP, ATP6V1G2, GABRD, MEPE, TBR1, MOG, NEUROD2, GABRA6, SNCB, HTR2C, NEUROD6, OMG, OPALIN, GFAP, HRH3

Column: sciadv.ado6894_sm.pdf-222-Unnamed_1; sciadv.ado6894_sm.pdf-222-Unnamed_2
Genes (35): SH3GL2, CACNG2, PLP1, CACNA1E, GRM3, CSPG5, SLC24A2, HPCA, BTBD17, SLC12A5, ADCY1, MEGF10, MBP, APLP1, GABRB2, DIRAS2, GAD1, CNP, DCLK1, LINGO1, CNTNAP4, IL1RAPL1, CNKSR2, CDK5R2, JPH3, DDN, P2RY12, CPNE6, GRIA2, MAP1B, GNAO1, CAMKV, STXBP1, PRKCG, SLC1A3

Column: sciadv.ado6894_sm.pdf-445-Human
Genes (5): L1CAM, ENO2, APLP1, MAP2, GAPDH
